Paper: PMC10682402
Gene lists read by software from the paper's tables and supplementary files (Rummagene). Names were converted to human gene symbols, whatever the organism studied; row order is not kept.

Column: 41467_2023_43233_MOESM13_ESM.xlsx-human_druggability_canSAR-Unnamed_1
Caption: and its putative paralog PDPK2P were found to be druggable with midosraurin (Supplementary Data **11**)  Supplementary Data 11
Genes (25): RPL23 MAT1A SLC13A4 PDPK1 SLC25A31 SYNJ2 SLC13A3 SYNJ1 SLC13A5 MEIS1 RFX2 RPS15A SLC13A1 MEIS3 PKNOX2 RFX1 EIF4A2 RFX3 EIF4A1 MAT2A SLC25A4 RPL31 MEIS2 SLC25A5 SLC13A2
